Paper: PMC10114614
Gene lists read by software from the paper's tables and supplementary files (Rummagene). Names were converted to human gene symbols, whatever the organism studied; row order is not kept.

Column: Table4.XLSX-Sheet1-only_in_AC
Caption: Click here for additional data file
Genes (6): CD99, GPI, HSPG2, PKD1, PTPRM, SERPING1

Column: Table4.XLSX-Sheet1-overlap
Caption: Click here for additional data file
Genes (42): ADAM17, AIMP1, ANXA1, APOE, ARF1, C3, CCN1, CD320, CLEC11A, COPA, CXCL12, DCHS1, EFNB1, EFNB2, F11R, FAT1, FAT4, GMFB, GSTP1, HEBP1, HSP90B1, ICAM1, ITGB1, LAMB1, LGALS3, MANF, NAMPT, NECTIN2, NENF, NUCB2, PCDH7, PLXNB2, PTDSS1, PTN, RPS19, SEMA3F, SEMA5A, SERPINE2, TGFB1, TIMP1, VCAM1, YARS1

Column: Table3.XLSX-Sheet1-AC_N_up
Caption: Click here for additional data file
Genes (212): AARS1, ACACA, ACIN1, ACOT7, ACOT9, ACTG1, ACTL6A, ACTN1, ADAR, AEBP1, AGRN, AHCY, AIFM1, AK1, ALDH1B1, ALDH4A1, ANXA10, ANXA7, APOH, APP, ARHGAP1, ASPH, ATP6V1G1, BACC1, BAIAP2L1, BID, BLVRA, BYSL, C1S, C4B, CAD, CALU, CBX1, CCDC124, CEACAM5, CEACAM6, CEP170, CFB, CHMP4A, CLIC1, CLU, CNPY4, COL12A1, COL5A2, CORO1C, CSTF3, CTNNBL1, CUL4A, DAP3, DARS1, DDAH1, DDX18, DDX47, DDX56, DNAJB2, DNASE2, DTD1, EEF1G, EFEMP1, EFEMP2, EIF2S2, EIF2S3, EIF3J, EIF4A2, EPDR1, ERO1A, EXOSC4, FARP1, FBLN1, FBLN5, FN1, FTH1, FTL, FUS, G3BP2, G6PD, GAPDH, GATD1, GRSF1, GTF2F1, GUK1, GYS1, H3-3A, HK1, HMGB1, HSD17B12, HSP90AA1, HSP90AB1, HSPA4, HSPD1, IGFBP7, INTS3, IPO5, ITIH1, KDM1A, KIF13A, KNG1, KPNA2, LAMP1, LDHA, LEMD2, LGALS1, LMCD1, LRG1, LTBP4, MARCKSL1, ME1, MFAP2, MMP2, MRC2, MTX1, MUC1, MX1, MXRA5, MYH9, MYOF, NME1, NOLC1, NOP2, NSDHL, NUCLEOLIN, NUDC, NUDCD3, NUP54, NUP58, P3H1, P4HA1, PAICS, PCOLCE, PECAM1, PFDN4, PHGDH, PITRM1, PKLR, PKM, PLOD1, PLOD2, PLOD3, PLS3, PML, PMPCA, POLR2E, PPIA, PPM1G, PPP1CA, PPP1R11, PRPF6, PRPS2, PSMC3, PSMC6, PSMD7, PTGR2, PTMS, PTPN11, PUS1, RAN, RANBP2, RANBP3, RCC2, RCN3, RECQL, RHOC, RPL34, RTRAF, RUVBL1, S100A9, SCAMP3, SELENOF, SERPINA3, SERPINH1, SF3A1, SFXN3, SMARCA5, SNRNP70, SNRPC, SOD2, SORD, SQSTM1, SRPK1, SRRM1, SRSF2, SSBP1, SSR3, STAT1, STRAP, TFRC, TG, TGFBI, TGOLN2, THBS2, THY1, TIAL1, TIMP1, TKT, TMSB4X, TNC, TPI1, TRAP1, TRIM56, TXN, U2AF2, UBA3, UBE2L3, UCHL3, VAMP8, VBP1, VCAN, YARS1, YWHAG, YWHAH, YWHAQ, YWHAZ

Column: Table3.XLSX-Sheet1-AC_N_down
Caption: Click here for additional data file
Genes (120): ABCB1, ACAA1, ACADM, ACADS, ACSS2, ACY1, ADD1, ADD3, ADH1C, AKR1B10, AKR1C3, ALDH1A1, ALDOB, AMY2A, ANPEP, AOC1, AOC3, APPL2, ARFIP1, ATP1B1, BCAS1, BDH2, CDH1, CDH17, CDHR2, CELA2A, CES2, CHGA, CMBL, CNDP2, COX4I1, COX5A, COX5B, COX7A1, COXFA4L3, CRYL1, CTBP1, CTNND1, CTRC, CYB5A, CYBRD1, DDC, DERL1, DHRS11, DPEP1, ECHDC2, ELMO3, EPB41L1, EPB41L3, ESRP1, ETHE1, FABP6, GCG, GP2, GPD1, HKDC1, HSD11B2, HSD17B2, HSD17B4, IQGAP2, ITLN1, ITLN2, JCHAIN, KLC4, KRT19, L1CAM, LGALS4, LIMA1, LRRFIP2, LSM1, LUZP1, MAOA, MAPK3, MATN2, MEP1A, MISP, MT-CO2, MYO1A, MYO1D, NAAA, NDUFA6, NDUFB1, NDUFB4, NDUFS1, NHERF1, OGN, OTC, PAPSS1, PAPSS2, PBLD, PCSK1N, PDLIM1, PLS1, PRELP, PRODH, PRSS2, RBM15, REEP6, REG3A, RETSAT, RPS6KA1, SEC63, SI, SNAP23, SORBS2, SUCLG2, SULT1B1, TJP3, TKFC, TPPP3, TST, TTC38, UBR4, UGDH, UGT2A3, UGT2B10, USH1C, VIL1, VILL, ZG16

Column: Table3.XLSX-Sheet1-MC_N_up
Caption: Click here for additional data file
Genes (277): AAMP, AARS1, ABLIM1, ACIN1, ACOT7, ACSL3, ACTG1, ACTL6A, ACTR2, AEBP1, AHSA1, AK1, ANXA5, ANXA7, APOH, APP, ARF4, ARF5, ARHGAP1, ARL2, ARL6IP4, ATP6V1F, ATP6V1G1, BID, BST2, BYSL, C1QB, C1orf116, CALU, CANT1, CAPRIN1, CBX1, CCDC124, CCDC6, CFB, CHMP4A, CLIC1, CLIC4, CLUH, CNPY4, COL11A1, COL12A1, COL5A1, COL5A2, COPB2, COPS5, COPZ1, COX17, CPN2, CRKL, CSNK2B, CSTB, CTNNBIP1, CTNNBL1, CUL4A, CUL4B, DARS1, DDAH1, DDX23, DDX47, DENR, DIABLO, DNAJB1, DNAJB11, DNASE2, DOCK7, DTD1, EDF1, EFEMP1, EFEMP2, EIF2S1, EIF2S2, EIF3J, EIF4A2, EIF4G1, EIF5AL1, EIF5B, ENO1, EPB41L2, EPRS1, ERO1A, FBLN1, FBLN5, FEN1, FKBP3, FN1, FTH1, FXR1, G6PD, GALE, GFUS, GGCT, GMDS, GPHN, GRSF1, GSDMB, GSTO1, GTF2I, GUK1, H3-5, HK1, HNRNPD, HNRNPH1, HNRNPM, HPCAL1, HSD17B12, HSP90AA1, HSP90AB1, HSPA13, HSPA2, HSPA4, HSPA5, HSPA9, IGF2BP2, IGFBP4, INTS3, IPO5, IQGAP3, JPT1, JPT2, KPNA2, KRT18, KRTCAP3, L2HGDH, LAMC2, LAMP1, LDHA, LGALS1, LMCD1, LPCAT4, MARCKSL1, MESD, MIEN1, MRPL55, MTA2, MUC1, MX1, MYH10, MYH9, MYOF, NAE1, NCALD, NGDN, NME1, NOLC1, NOP2, NUCKS1, NUCLEOLIN, NUDC, NUDCD3, NUP54, NUP58, OGFR, OXSR1, P4HA1, PAICS, PARN, PDAP1, PDIA3, PFDN1, PFDN4, PFKP, PGAM1, PHPT1, PIK3C2B, PIN4, PITRM1, PKLR, PKM, PLOD1, PLOD2, PLS3, PMPCA, POLR2H, PPIA, PPIB, PPP1CA, PPP1R11, PPP1R18, PREP, PRKCI, PRPF31, PRPF6, PRPF8, PSAT1, PSMA7, PSMB7, PSMD7, PSPC1, PTBP3, PTMS, QRSL1, RAB25, RACK1, RALB, RAN, RANBP3, RANGAP1, RBBP4, RCC2, RCN3, RHOC, ROCK2, RPA1, RPA2, RPL10, RPL14, RPL18, RPL34, RPL8, RPS15, RPS20, RPS27, RPS27L, RPS3, RPSA, RTRAF, RUVBL1, S100A6, S100P, SEC16A, SERPINA1, SERPINB5, SERPINH1, SGSM3, SHTN1, SMARCA5, SNRNP200, SNRNP40, SNRNP70, SNRPD3, SNX6, SOD2, SORD, SPCS1, SPINT2, SQSTM1, SRP68, SRPK1, SRRM1, SRSF5, SSR3, STAM2, STAT3, STRAP, SUB1, SUMO4, SYTL1, TACSTD2, TARS1, TCEA1, TGFBI, TGOLN2, THBS2, TIMP1, TMSB4X, TNC, TOMM22, TOR1B, TPI1, TRAM1, TRAP1, TRIM56, TUBB4B, TXN, TXNDC17, U2AF2, UBE2L3, VBP1, VCAN, YARS1, YBX3, YWHAG, YWHAH, YWHAQ, YWHAZ, ZC3H15

Column: Table3.XLSX-Sheet1-MC_N_down
Caption: Click here for additional data file
Genes (154): ABCB1, ABCD3, ACADM, ACADS, ACOT11, ACSL5, ACTA2, ADH1C, AKR1B10, AKR1C3, ALDH1A1, ALDOB, AMY2A, AOC1, AOC3, APOA4, APPL1, ATP6V1E1, BCAM, BCS1L, BDH2, C5, CA2, CAVIN1, CAVIN3, CDHR2, CELA2A, CES2, CHGA, CHP1, CMA1, CMBL, COL4A2, COL6A1, COL6A2, COX4I1, COX5B, COXFA4L3, CPA3, CPQ, CPT1A, CRYAB, CRYL1, CTRC, CTSD, CYBRD1, CYC1, DBN1, DCD, DECR2, DERL1, DHRS11, DMD, DPEP1, DPP4, DPT, DPYD, DTNA, ECHDC2, EEF1A1, ENTPD5, EPB41L3, EPHX2, EPS8L3, FABP1, FABP6, FAM3C, FNDC3A, GALT, GCG, GLS, GMPPA, GP2, GSTT1, H1-10, HAGH, HEBP1, HKDC1, HPGD, HSD11B2, HSD17B2, IDH3A, ITGA7, JCHAIN, KANK2, KRT2, L1CAM, LAMA2, LAMA5, LAMB2, MAN1A1, MAOA, MAOB, MAPK3, MATN2, MEP1A, MISP, MME, MMUT, MRPL38, MT-ND1, MUC2, MYLK, MYO1A, NDUFA12, NDUFA6, NDUFA7, NDUFB4, NECAP1, NHERF1, NUBPL, NUDT19, OAT, OGN, OSTF1, OTC, PADI2, PAPSS1, PBLD, PCCB, PCSK1N, PDK1, PDK3, PEPD, PFN2, PGM5, PLS1, PNPLA6, PTGR1, RBP1, REEP6, RPA3, SAR1B, SI, SLC18B1, SORBS2, SRI, STK4, SUCLA2, SUCLG2, TKFC, TNS1, TNXB, TOM1, TPPP3, TST, TUBB2B, UFC1, UGT2A3, UGT2B10, UQCRQ, VIL1, VILL, ZG16

Column: Table3.XLSX-Sheet1-MC_AC_up
Caption: Click here for additional data file
Genes (70): AAMP, ABLIM1, ACO1, AGR2, ARF4, ATP6V1F, BCAS1, C1orf116, CCDC6, CHGA, CLUH, CNDP2, COPB2, CRYBG1, CSNK2B, CYB5A, CYBRD1, DDX23, DOCK7, EDF1, ELMO3, ESRP1, ETHE1, GALNT7, GFUS, GMDS, GOLM1, GPX1, GSDMB, HAAO, IGFBP4, IQGAP2, IQGAP3, ITLN2, JPT2, KRTCAP3, LIMA1, LPCAT4, MARCKSL1, MCU, MRPL48, MRPL55, MRPS18B, MYH13, MYO1D, NDUFB6, PDLIM1, PDXDC1, PIK3C2B, PNN, PPP3CA, PRCP, PRPF31, PRRC1, PSMG1, RBBP4, RPA1, RPA2, RPS27L, RPS6KA1, SERPINB6, SIGIRR, SNAP23, SNRNP40, SPCS1, SYTL1, TAX1BP3, TFF1, TJP1, UBTF

Column: Table3.XLSX-Sheet1-MC_AC_down
Caption: Click here for additional data file
Genes (50): ABAT, ACOT9, ACOX1, ACSL5, AGRN, ALDH1B1, ALDH4A1, ALG1, ASPH, BAG6, BCS1L, CD63, CEACAM1, CEACAM6, CEACAM8, CMA1, COL18A1, CPQ, CREG1, DCD, DPYD, EPDR1, EXOC5, FAM3C, GGH, GMPPA, HSD17B10, IDH3G, LTBP4, NES, NIT2, PADI4, PDK1, PDK3, PFN2, PGLYRP1, PLOD3, PREB, PRTN3, PYCR3, QPRT, RAC1, SELENOM, SLC18B1, SLC25A6, SSB, SUCLA2, TNXB, UFC1, VAT1
